Paper: PMC5399393 (part 6 of 11)
Gene lists read by software from the paper's tables and supplementary files (Rummagene). Names were converted to human gene symbols, whatever the organism studied; row order is not kept.

Column: 12864_2017_3667_MOESM7_ESM.xlsx-Sleep_Disorders-node1
Caption: for each member of the ASD sibling group (edge summary included in Additional file **7**)  STRING edge summary for each member of the ASD sibling group. (XLSX 8411 kb)
Genes (1375): AANAT ABAT ABCA1 ABCA13 ABCA7 ABCB1 ABCB4 ABCC1 ABCC9 ACACA ACACB ACADSB ACAN ACE ACHE ACKR1 ACLY ACOX3 ACSL4 ACSM1 ACTN2 ACVR1 ACVR1B ADA ADAM10 ADAM15 ADAM22 ADAM29 ADAMTS1 ADAMTS12 ADAMTS16 ADAMTS4 ADCY1 ADCY2 ADCY3 ADCY8 ADCY9 ADCYAP1 ADGRA3 ADGRB2 ADGRB3 ADGRG6 ADGRL3 ADGRV1 ADH1B ADH4 ADH5 ADH6 ADH7 ADIPOQ ADK ADM ADORA1 ADORA2A ADRA1B ADRA2A ADRA2B ADRB1 ADRB2 ADRB3 ADSS2 AFP AGER AGO1 AGRP AGT AGXT2 AHCY AHR AHRR AJAP1 AKAP1 AKAP5 AKAP6 AKAP9 AKR1C2 AKT2 ALDH1A1 ALDH1A2 ALDH1A3 ALDH2 ALDH3A1 ALDH3A2 ALDH5A1 ALDH9A1 ALDOA ALK ALOX12 ALOX15B ALOX5 ALS2CL AMBRA1 AMT ANKK1 ANXA5 ANXA7 AP3B1 AP3B2 AP3D1 AP3M1 APBA1 APBA2 APBA3 APBB2 APC APOA5 APOB APOC3 APOD APOE APOL6 APP APPL1 AQP4 AR ARCN1 ARHGAP18 ARHGAP32 ARHGAP4 ARHGEF11 ARID4B ARL5B ARNT ARRB2 AS3MT ASAH1 ASB13 ASCL1 ASMT ASPM ASTN1 ATF2 ATF6B ATM ATN1 ATP1A1 ATP1A2 ATP1A3 ATP1B1 ATP2B1 ATP2B2 ATP2B4 ATXN1 ATXN2 ATXN2L ATXN3 ATXN7 AUTS2 AVP AVPR1A AXIN1 B3GAT1 BAAT BABAM1 BAG1 BAG3 BAP1 BCAN BCAP29 BCHE BCL11A BCL2L14 BDKRB1 BDKRB2 BDNF BHLHE40 BHLHE41 BICD2 BLOC1S5 BMAL1 BMAL2 BMP2 BMP6 BMP7 BNIP2 BNIP3L BRAP BRCA1 BRCA2 BSN BTBD9 BTG2 BTN3A1 BTN3A2 C1QA C1QB C9orf72 CABIN1 CACNA1A CACNA1C CACNB2 CACNG5 CAD CADM1 CADM3 CALCA CALM1 CAMK1D CAMK2A CAMK2B CAMK2G CAMK4 CAMKK2 CAMKV CAMTA1 CAPN10 CAPRIN1 CARTPT CASK CASKIN1 CASP8 CAT CCDC149 CCDC25 CCDC88A CCK CCKAR CCKBR CCL2 CCN4 CCND2 CCNG2 CCR3 CCR5 CD14 CD274 CD46 CD48 CDC25A CDC42SE2 CDH1 CDH10 CDH13 CDH2 CDKN2A CDKN2C CDKN3 CELF2 CELSR1 CFB CGNL1 CHAT CHGB CHI3L1 CHKB CHMP1B CHRM3 CHRM4 CHRM5 CHRNA5 CHRNB2 CHRNB3 CHRNB4 CHST1 CHST10 CHST2 CHST8 CIITA CIT CLOCK CLSTN2 CLU CMYA5 CNPPD1 CNTN1 CNTN2 CNTN4 CNTN5 CNTN6 CNTNAP2 COL25A1 COL4A4 COL7A1 COL8A1 COMT COP1 CORO1A CORT CPAP CPLX1 CPS1 CPT1B CPVL CR1 CRADD CRAT CREB1 CREBBP CREM CRH CRHBP CRHR1 CRHR2 CRIPT CRY2 CSF2RA CSNK1D CSNK1E CSNK2A1 CSPG5 CTCF CTF1 CTLA4 CTNNAL1 CTNNB1 CTNND1 CTNND2 CTSD CWF19L2 CXCL16 CXCL8 CYBA CYBB CYP17A1 CYP1A1 CYP1A2 CYP26A1 CYP26C1 CYP2A6 CYP2B6 CYP2C9 CYP2D6 CYP2E1 CYP3A5 CYP3A7 DAB1 DAB2 DAD1 DAG1 DAOA DAPK1 DBP DCC DCLK1 DDR1 DDR2 DDX42 DDX6 DEGS2 DET1 DGCR6 DGCR8 DGKB DGKH DGKI DGKZ DHFR DICER1 DISC1 DKK1 DLG2 DLG3 DLG5 DLGAP2 DLGAP4 DLX1 DLX2 DMD DMPK DMRT1 DNAAF4 DNAJA2 DNAJB13 DNMT1 DNMT3A DNMT3L DOC2A DOCK1 DOCK4 DPP10 DPP6 DRD1 DRD2 DRD3 DROSHA DSP DUSP1 DUSP6 DYM DYNC1H1 EBF2 ECE1 EDN1 EDN2 EDN3 EDNRA EDNRB EFNB2 EGF EGR1 EGR4 EHD3 EHF EHMT1 EHMT2 EIF3H EIF4ENIF1 EIF4G3 ELAVL2 ELOVL2 ELP3 EML5 EMX2 EN1 ENDOV ENO2 ENPP1 ENTPD4 EPHA6 EPHB1 EPHX2 EPO EPOR EPS8 ERBIN ESCO2 ESR1 ESR2 ESS2 EXOSC3 FABP3 FABP4 FABP5 FABP7 FADS1 FAH FAN1 FARS2 FAS FASN FAT1 FBN1 FBP1 FBXL3 FBXO45 FCGR1A FCRL3 FFAR4 FGF1 FGF2 FGFR1 FGFR2 FGFR3 FH FHOD3 FIGN FLNB FLRT2 FMO3 FMR1 FN1 FNIP1 FOXO3 FOXQ1 FREM3 FRK FSTL1 FTMT FTO FXN FZD9 GAB1 GABARAP GABBR1 GABBR2 GABRA3 GABRA4 GABRA5 GABRB1 GABRB3 GABRD GABRG1 GABRP GABRR1 GABRR2 GAD1 GAD2 GADD45A GAL GALR1 GALR3 GAP43 GAS2L1 GATA2 GDF7 GDNF GEMIN4 GGT1 GH1 GHRL GIPR GIT1 GJA1 GLI2 GLO1 GLS2 GLUD1 GLUD2 GLUL GMPS GNB3 GNL3 GNPAT GOLPH3 GPC1 GPC6 GPHN GPM6A GPR156 GPR17 GPR176 GPR6 GPR78 GPR85 GPR88 GPRIN2 GPX3 GRB10 GRB2 GRIA3 GRID2 GRIK1 GRIK5 GRIN2A GRIN3A GRIN3B GRK3 GRK5 GRK6 GRM2 GRM3 GRM4 GRM5 GRM6 GRM7 GRP GRPR GSK3A GSK3B GSS GSTA1 GSTO1 GSTZ1 GTF2H1 GULP1 GYS2 H1-5 H2AC11 H2BC11 HABP2 HACD2 HAPLN1 HCAR2 HCAR3 HCRT HCRTR1 HCRTR2 HDAC10 HDAC2 HDAC3 HDAC4 HDAC9 HDC HFE HHAT HIF1A HINT1 HIPK3 HLA-A HLA-B HLA-C HLA-DMB HLA-DPB1 HLA-DQA2 HLA-DQB1 HLA-DRB1 HLA-DRB5 HLA-E HMG20A HMGA2 HMX3 HNF4A HNMT HOMER1 HOMER2 HOMER3 HOXA1 HP HPS4 HRH2 HRH3 HRH4 HS3ST2 HS3ST5 HSD11B1 HSD11B2 HSD17B12 HSD17B3 HSD3B1 HSP90B1 HSPA5 HSPA8 HTR1A HTR1B HTR1E HTR1F HTR2A HTR2B HTR2C HTR3A HTR3B HTR3C HTR3D HTR3E HTR5A HTRA1 HTT ICAM1 ICOSLG IDO1 IFI44L IFNA21 IFNAR1 IFNG IFNGR1 IFNL3 IFNW1 IGF1 IGF1R IGF2 IGF2BP2 IGF2R IGFBP1 IGFBP3 IK IL10 IL10RA IL10RB IL12A IL12B IL12RB1 IL13 IL17A IL18 IL18BP IL18RAP IL19 IL1A IL1B IL1R1 IL1R2 IL1RAPL1 IL2 IL21 IL2RB IL3 IL33 IL4 IL5 IL6 IL6R IL9 IMMP2L IMPA2 IMPDH2 INS INSIG1 INSIG2 IPO5 IRS1 IRS4 ITGA4 ITGA8 ITGAV ITGB1 ITGB2 ITGB3 ITGB8 ITPR1 JAG2 JARID2 KALRN KCNE1 KCNE2 KCNH1 KCNH2 KCNH5 KCNJ10 KCNJ11 KCNJ3 KCNMA1 KCNN3 KCNQ2 KCNQ5 KIAA0319 KIF21A KIF2A KIF3A KIF5C KLF13 KLF5 KLF6 KNTC1 KREMEN1 L1CAM LAMB2 LASP1 LDHA LEP LEPR LGI1 LIFR LIN7A LIN7C LIPF LMAN2L LMO1 LMOD1 LMOD3 LMX1A LMX1B LPAR1 LPL LRP1 LRP2BP LRP8 LRPAP1 LRRK2 LRRTM2 LRRTM3 LRRTM4 LSAMP LSM1 LTA LYRM4 MACF1 MAGEL2 MAGI1 MAGI2 MAOA MAOB MAP1A MAP1B MAP3K3 MAP3K7 MAP4 MAP6 MAPK1 MAPK14 MAPK3 MAPK8IP1 MAPK8IP2 MAPKAPK3 MAPT MATK MBD1 MBD2 MC2R MC3R MC4R MC5R MCHR2 MCL1 MCPH1 MDK MDM2 MDM4 MED15 MEFV MEGF10 MEIS1 MEIS2 MET MGLL MITF MLC1 MMP16 MMP2 MMP3 MPP2 MPP3 MPZ MPZL1 MSH2 MSRA MST1R MSX1 MSX2 MT-ATP6 MT-CYB MT-ND2 MT-ND3 MT-ND4L MT-ND5 MT-ND6 MTHFD1 MTHFR MTMR12 MTNR1A MTNR1B MTR MTTP MVK MX2 MYH10 MYH11 MYH13 MYLIP MYO18B MYO5B MYO9B MYT1L NBEAL2 NCAM1 NCAM2 NCDN NCKAP5 NCOA7 NCOR2 NDN NDST3 NDUFB6 NDUFS1 NECTIN1 NECTIN3 NEDD4 NEFH NEGR1 NEK6 NELFCD NEO1 NET1 NETO1 NETO2 NEUROD1 NEUROD2 NEUROG1 NFASC NFAT5 NFATC2 NFIL3 NFKB1 NFKB2 NFKBIL1 NFKBIZ NGF NHLRC2 NIPA1 NIPA2 NLGN1 NLGN2 NLGN3 NLGN4X NLGN4Y NNMT NOP9 NOS1 NOS1AP NOS2 NOS3 NOTCH1 NOTCH2 NOTCH3 NOVA1 NPAS2 NPPA NPPB NPPC NPR1 NPR2 NPR3 NPS NPSR1 NPTN NPTX1 NPY NPY1R NQO2 NR1D1 NR1I3 NR2E1 NR2F6 NR3C1 NR3C2 NR4A1 NR4A2 NR4A3 NRCAM NRG1 NRG2 NRP1 NRXN1 NRXN3 NT5C1B NT5E NTAN1 NTF3 NTRK1 NTRK2 NTS NTSR1 NUBPL NUDT6 NUGGC NUMB NUMBL NXPH1 NXPH2 OCA2 OGG1 OLR1 OMG OPN4 OPRM1 OR10K1 OR10T2 OR10Z1 OR2K2 OR2S2 OR52B4 OR52D1 OR52E6 OR6C1 OR8S1 ORC5 OTX1 OTX2 OXA1L P2RX7 PADI4 PAICS PAK3 PAK5 PAPPA PARD3 PARK7 PARL PAX7 PBK PCDH7 PCK1 PCSK9 PDCD10 PDE10A PDE4A PDE7B PDGFB PDGFRB PDYN PDZD2 PDZK1 PEA15 PEMT PENK PER1 PER2 PER3 PGP PGR PHF2 PHGDH PHLPP1 PI4K2B PICK1 PIK3C2A PIK3C2G PIK3CA PIK3CB PIK3CG PINK1 PIP5K1B PITX2 PITX3 PIWIL2 PKP1 PLA2G1B PLA2G2A PLA2G4B PLA2G4C PLA2G4D PLA2G6 PLAA PLAT PLCB2 PLCB4 PLCD1 PLCE1 PLCG1 PLCG2 PLCXD2 PLD1 PLD2 PLEKHA6 PLP1 PLXNB1 PMCH PMP22 PNMA2 PNMT PNPLA8 POLE POM121L2 POMC POU3F2 PPA2 PPARD PPARG PPARGC1A PPARGC1B PPP2CA PPP2R2A PPP3CA PPP3CB PPP3R1 PPP3R2 PPT1 PRDM2 PRKAA1 PRKAA2 PRKAB1 PRKAB2 PRKACG PRKAG1 PRKAG2 PRKAG3 PRKAR2A PRKAR2B PRKCE PRKCH PRKCQ PRKD1 PRKG1 PRKN PRL PRLR PRNP PSAP PSEN1 PSEN2 PSMD4 PSMD9 PTCH1 PTCHD1 PTEN PTGDR PTGDS PTGER3 PTGER4 PTGFRN PTGS1 PTH PTK2 PTK2B PTPN21 PTPN5 PTPRA PTPRD PTPRF PTPRO PTPRU PTPRZ1 PTTG1 PVR QKI RACK1 RAD1 RANBP1 RANGAP1 RARA RARB RARG RASD2 RASGRF2 RBFOX1 RBM20 RCAN1 RELA RENBP RET RETREG2 RFFL RGS10 RGS16 RGS5 RGS8 RHD RHOA RIMS1 RIPK4 RIT2 RLN1 RLN3 RNF5 ROBO1 ROBO2 ROCK1 RORA RORB RPA1 RPH3A RREB1 RSRC1 RUNX1 RUNX3 RXFP3 RXFP4 RXRA RXRB RXRG RYR2 RYR3 S100A2 SAT1 SCAP SCARA5 SCARB1 SCGB1A1 SCN1A SCN2A SCN8A SCP2 SDC1 SDC2 SDC3 SDCBP SDCBP2 SDCCAG8 SDHB SDK1 SDK2 SEL1L3 SELE SELENBP1 SEMA3A SEMA3D SEMA5A SEMA6A SEMA6B SEMA6C SERPINA1 SERPINE1 SETD1A SETD2 SFN SGCE SGIP1 SH3PXD2A SHANK1 SHANK2 SHH SIGMAR1 SIM1 SIPA1L1 SIRT1 SIRT5 SKOR1 SLC12A5 SLC12A6 SLC17A3 SLC17A6 SLC18A1 SLC18A2 SLC18A3 SLC19A1 SLC1A2 SLC1A5 SLC22A23 SLC22A3 SLC23A3 SLC25A12 SLC25A27 SLC26A6 SLC28A1 SLC28A2 SLC29A1 SLC29A2 SLC29A3 SLC29A4 SLC2A4 SLC30A3 SLC30A8 SLC35B4 SLC39A8 SLC39A9 SLC4A4 SLC6A11 SLC6A12 SLC6A13 SLC6A3 SLC6A4 SLC6A5 SLC6A9 SLC7A10 SLC7A4 SLCO3A1 SLIT3 SMARCA2 SMARCC1 SMPD1 SNAP25 SNCA SOD1 SORCS1 SORCS3 SORT1 SOX5 SP100 SP8 SPRED1 SPRED2 SPRY4 SPTB SRA1 SRC SRD5A1 SREBF1 SREBF2 SSTR5 ST3GAL1 ST6GAL2 STAB1 STAC STAP2 STH STK17A STMN1 STON2 STX1A STX7 STXBP1 SUCLG2 SULF1 SV2A SV2C SYN1 SYN3 SYNDIG1 SYNE1 SYNJ1 SYT11 SYT4 TAC1 TACC2 TACR3 TAL1 TAOK2 TAP1 TAPBP TAS2R38 TBC1D1 TBCA TBP TBX5 TBXAS1 TBXT TCOF1 TCP1 TDO2 TDP2 TEAD1 TEAD4 TEC TEF TENM4 TENT5A TF TFIP11 TFPI2 TGFB1 TGFBR1 TGFBR2 TGIF1 TGM2 TH THBS1 THRB TIMELESS TIMP3 TIMP4 TIPIN TJP1 TLR2 TLR4 TLR5 TLR9 TMEM18 TNF TNFAIP3 TNFRSF10A TNFRSF1A TNFRSF1B TNFSF14 TNFSF4 TNIK TNXB TOM1 TOX3 TP53RK TPH1 TPH2 TRAF1 TRAF6 TRANK1 TRH TRIB1 TRIB3 TRIM9 TRPC3 TRPM1 TRPM2 TRPS1 TSC1 TSPAN7 TSPAN8 TSPO TTR TUBA1A TUBA8 TUBB TUBGCP5 TXNDC5 UBC UBE2A UBE3A UBXN2B UCP2 UCP3 UGDH UGT1A1 UNC5C UPP2 UQCRC2 USP4 USP46 UTRN VAMP2 VAV3 VCAM1 VCAN VDAC1 VDAC2 VEGFA VGF VIP VLDLR VPS13A VPS45 VSNL1 VWF WDR1 WIF1 WNT1 WNT2 WNT7A XK XKR4 XPNPEP1 XRCC1 XRCC4 YWHAB YWHAE YWHAG YWHAQ YWHAZ ZBTB20 ZC3H13 ZEB1 ZFHX3 ZFPM2 ZKSCAN4 ZNF202 ZNF365 ZNF395 ZNF480 ZNF74

Column: 12864_2017_3667_MOESM7_ESM.xlsx-Sleep_Disorders-node2
Caption: for each member of the ASD sibling group (edge summary included in Additional file **7**)  STRING edge summary for each member of the ASD sibling group. (XLSX 8411 kb)
Genes (1329): AANAT ABAT ABCA1 ABCA7 ABCB1 ABCB4 ABCC1 ABCC6 ABCC9 ACACA ACACB ACADSB ACAN ACE ACHE ACKR1 ACLY ACOX3 ACSL4 ACSM1 ACTN2 ACVR1 ADA ADAM10 ADAM15 ADAM22 ADAM28 ADAMTS1 ADAMTS4 ADCY1 ADCY2 ADCY3 ADCY8 ADCY9 ADCYAP1 ADGRA3 ADGRB2 ADGRG6 ADH1A ADH1B ADH4 ADH5 ADH6 ADH7 ADIPOQ ADK ADM ADORA1 ADORA2A ADRA1B ADRA2A ADRA2B ADRB1 ADRB2 ADRB3 ADSS2 AFP AGER AGO1 AGRP AGT AGXT2 AHCY AHR AHRR AKAP1 AKAP5 AKAP6 AKAP9 AKR1C2 AKR1D1 AKT2 ALDH1A1 ALDH1A2 ALDH1A3 ALDH2 ALDH3A1 ALDH3A2 ALDH5A1 ALDH9A1 ALDOA ALK ALOX12 ALOX15B ALOX5 ALS2CL AMBRA1 AMT ANKK1 ANXA5 ANXA7 AP3B1 AP3B2 AP3D1 AP3M1 AP3M2 APBA1 APBA3 APBB2 APC APOA5 APOB APOC3 APOD APOE APOL4 APOL5 APP APPL1 AQP4 AR ARCN1 ARHGAP18 ARHGAP32 ARHGAP4 ARHGEF10 ARHGEF11 ARHGEF19 ARID4B ARL5B ARNT ARRB2 ASAH1 ASB13 ASCL1 ASIC2 ASMT ASPM ATF2 ATF6B ATF7IP2 ATM ATN1 ATP1A1 ATP1A2 ATP1A3 ATP1B1 ATP2B1 ATP2B2 ATP2B4 ATXN1 ATXN2 ATXN3 AUTS2 AVP AVPR1A AXIN1 B3GAT1 B3GAT2 BAAT BABAM1 BAG3 BAP1 BCAN BCAP29 BCHE BCL11A BCL2L14 BCL9 BDKRB1 BDKRB2 BDNF BHLHE40 BHLHE41 BICD2 BIK BMAL1 BMAL2 BMP2 BMP6 BMP7 BNIP2 BRAP BRCA1 BRCA2 BRD1 BSN BTBD9 BTG2 BTN3A1 C1QA C1QB CABIN1 CACNA1A CACNA1C CACNB2 CACNG5 CAD CADM1 CADM3 CALCA CALM1 CALY CAMK1D CAMK2A CAMK2B CAMK2G CAMK4 CAMKK2 CAMTA1 CAPN10 CAPRIN1 CARTPT CASK CASKIN1 CASP8 CAT CCDC149 CCDC88A CCK CCKAR CCKBR CCL2 CCN4 CCND2 CCNG2 CCR5 CD14 CD274 CD46 CDC25A CDH1 CDH10 CDH2 CDK5RAP1 CDKN2A CDKN2C CDKN3 CEACAM21 CEACAM6 CELF2 CELSR1 CFB CGNL1 CHAT CHGA CHGB CHI3L1 CHRM3 CHRM4 CHRM5 CHRNA5 CHRNB2 CHRNB3 CHRNB4 CHST1 CHST10 CHST2 CHST8 CIITA CIT CLDN11 CLOCK CLU CNPPD1 CNTN1 CNTN2 CNTN4 CNTN5 CNTN6 CNTNAP2 COG7 COL21A1 COL4A4 COL7A1 COL8A1 COMT COP1 CORO1A CORT COX18 CPAP CPLX1 CPS1 CPT1B CPVL CR1 CRADD CRAT CREB1 CREBBP CREM CRH CRHBP CRHR1 CRHR2 CRIPT CRP CRY1 CRY2 CSF2RA CSMD2 CSNK1D CSNK1E CSNK2A1 CTCF CTF1 CTLA4 CTNNAL1 CTNNB1 CTNND1 CTNND2 CTSD CXCL16 CXCL8 CYBA CYBB CYP17A1 CYP1A1 CYP1A2 CYP26A1 CYP26B1 CYP26C1 CYP2A6 CYP2B6 CYP2C9 CYP2D6 CYP2E1 CYP3A43 CYP3A5 CYP3A7 DAB1 DAB2 DAD1 DAG1 DAOA DAPK1 DBP DCC DCLK1 DDR1 DDR2 DDX6 DEGS2 DGCR6 DGCR8 DGKB DGKH DGKI DGKZ DHFR DICER1 DISC1 DKK1 DKK4 DLG2 DLG3 DLG5 DLGAP3 DLX1 DLX2 DMD DMPK DMRT1 DNAAF4 DNAJA2 DNAJB13 DNMT1 DNMT3A DNMT3L DOC2A DOCK1 DPP6 DRD1 DRD2 DRD3 DRD4 DROSHA DSP DST DUSP1 DUSP6 DYM DYNC1H1 ECE1 EDN1 EDN2 EDN3 EDNRA EDNRB EFNB2 EGF EGR1 EHD3 EHMT1 EHMT2 EIF3D EIF4G3 ELAVL2 ELMOD1 ELOVL2 ELP3 EMX2 EN1 ENO2 ENPP1 ENTPD4 EPHA6 EPHB1 EPO EPOR EPS8 ERBIN ESCO2 ESR1 ESR2 ESS2 EXOSC3 FABP4 FABP5 FABP7 FADS1 FAH FAN1 FARS2 FAS FASN FBN1 FBP1 FBXL3 FBXO45 FCRL3 FFAR4 FGF1 FGF2 FGFBP1 FGFR1 FGFR2 FGFR3 FH FHOD3 FIGN FMR1 FN1 FOLH1 FOXO3 FOXQ1 FRK FSTL1 FTMT FTO FXN FZD9 GAB1 GABARAP GABBR1 GABBR2 GABRA3 GABRA4 GABRA5 GABRB1 GABRB3 GABRD GABRG1 GABRP GABRR2 GAD1 GAD2 GADD45A GAL GALC GALR1 GALR3 GAP43 GAS2 GAS2L1 GATA2 GDF2 GDF7 GDNF GEMIN4 GFRA3 GGT1 GH1 GHRL GIT1 GJA1 GJA8 GJB6 GLI2 GLO1 GLS2 GLUD1 GLUD2 GLUL GMPS GNB3 GNL3 GNPAT GOLPH3 GPC1 GPC6 GPHN GPM6A GPR17 GPR50 GPR6 GPR85 GPX3 GRB10 GRB2 GRIA3 GRID2 GRIK1 GRIK5 GRIN2A GRIN3A GRIN3B GRK3 GRK5 GRK6 GRM2 GRM3 GRM4 GRM5 GRM6 GRM7 GRN GRP GRPR GSK3A GSK3B GSS GSTA1 GSTO1 GSTT2 GSTZ1 GTF2H1 GULP1 GYS2 H1-5 H2AC11 H2BC11 HABP2 HACD2 HAPLN1 HAPLN2 HAPLN3 HCAR2 HCAR3 HCRT HCRTR1 HCRTR2 HDAC10 HDAC3 HDAC4 HDAC9 HDC HIF1A HINT1 HIPK3 HLA-A HLA-B HLA-C HLA-DOA HLA-DQA1 HLA-DQA2 HLA-DQB1 HLA-DRB1 HLA-DRB5 HMG20A HMGA2 HMGXB4 HMX3 HNF4A HNMT HOMER1 HOMER2 HOMER3 HP HPS4 HRH2 HRH3 HRH4 HS3ST2 HSD11B1 HSD11B2 HSD17B12 HSD17B3 HSD3B1 HSP90B1 HSPA5 HSPA8 HTR1A HTR1B HTR1E HTR1F HTR2A HTR2B HTR2C HTR3A HTR3B HTR3C HTR3E HTR5A HTRA1 HTT ICAM1 IDO1 IFNA21 IFNAR1 IFNG IFNGR1 IFNW1 IGF1 IGF1R IGF2 IGF2BP2 IGF2R IGFBP1 IGFBP3 IK IL10RA IL10RB IL12A IL12B IL12RB1 IL13 IL17A IL18 IL18BP IL18RAP IL19 IL1A IL1B IL1R1 IL1R2 IL1RAPL1 IL2 IL21 IL2RB IL3 IL4 IL4R IL5 IL6 IL6R IL9 IMMP2L IMPA2 IMPDH2 INPP4B INS INSIG1 INSIG2 IPO5 IRS1 IRS4 ITGA3 ITGA4 ITGA8 ITGAV ITGB1 ITGB2 ITGB3 ITGB8 ITPR1 JAG2 JARID2 KALRN KATNAL2 KCNE1 KCNE2 KCNH1 KCNH2 KCNH5 KCNJ10 KCNJ11 KCNJ3 KCNMA1 KCNN3 KCNQ1 KCNQ2 KCNQ5 KIAA0319 KIF21A KIF3A KLF13 KLF5 KNTC1 KREMEN1 L1CAM LAMB2 LASP1 LDHA LEP LEPR LGI1 LIF LIFR LILRB1 LIN7B LIN7C LIPF LMO1 LMOD1 LMX1A LMX1B LPAR1 LPL LRP1 LRP2BP LRP8 LRRC7 LRRK2 LRRTM2 LRRTM3 LRRTM4 LSM1 LUC7L3 MACROD2 MAD1L1 MAGI2 MAOA MAOB MAP1A MAP1B MAP2K5 MAP3K3 MAP3K7 MAP4 MAP6 MAPK1 MAPK14 MAPK3 MAPK8IP1 MAPK8IP2 MAPKAPK3 MAPT MATK MBD1 MBD2 MBD3 MC2R MC3R MC4R MC5R MCHR2 MCL1 MCPH1 MDK MDM2 MDM4 MED15 MEFV MEGF10 MEIS1 MET MGLL MIF MITF MLC1 MLEC MMP16 MMP2 MMP3 MPC2 MPO MPP2 MPP3 MPZL1 MS4A3 MSH2 MSRA MSS51 MST1R MSX1 MSX2 MT-ATP6 MT-CYB MT-ND2 MT-ND3 MT-ND4L MT-ND5 MT-ND6 MTHFR MTIF2 MTMR12 MTNR1A MTNR1B MTR MTTP MVK MX2 MYH10 MYH11 MYH13 MYH9 MYLIP MYO18B MYO5B MYO9B NCAM1 NCDN NCOA7 NCOR2 NDN NDST3 NDUFB6 NDUFS1 NDUFS7 NECTIN1 NECTIN2 NEDD4 NEFH NEFM NEGR1 NEK4 NELFCD NEO1 NET1 NETO1 NEUROD1 NEUROD2 NEUROG1 NFASC NFAT5 NFATC2 NFIL3 NFKB1 NFKB2 NFKBIL1 NFKBIZ NGF NGFR NIPA1 NIPA2 NLGN1 NLGN2 NLGN3 NLGN4X NLGN4Y NNMT NOP9 NOS1 NOS1AP NOS2 NOS3 NOTCH1 NOTCH2 NOTCH3 NPAS2 NPPA NPPB NPPC NPR1 NPR2 NPR3 NPS NPSR1 NPTN NPTX1 NPY NPY1R NQO2 NR1D1 NR1I3 NR2E1 NR2F6 NR3C1 NR3C2 NR4A1 NR4A2 NR4A3 NRAP NRCAM NRG1 NRG2 NRN1 NRP1 NRXN1 NRXN2 NRXN3 NT5E NTAN1 NTF3 NTRK2 NTS NTSR1 NUBPL NUDT6 NUMB NUMBL NXPH1 NXPH2 NXPH3 NXPH4 OCA2 OGG1 OLR1 OMG OPN4 OPRM1 OR10K1 OR10T2 OR2K2 OR2S2 OR52D1 OR52E6 OR6C1 OR8S1 ORC5 OTX1 OTX2 OXA1L PADI2 PADI4 PAG1 PAICS PAK3 PAK5 PAPPA PARD3 PARK7 PARL PAX7 PBK PCK1 PCLO PCSK9 PDCD10 PDE4A PDE7B PDGFB PDGFRB PDYN PDZD2 PDZK1 PEA15 PEDS1-UBE2V1 PEMT PENK PER1 PER2 PER3 PGP PGR PHF2 PHGDH PHLPP1 PHOX2B PI4K2B PICK1 PIK3C2A PIK3C2G PIK3CA PIK3CB PIK3CG PINK1 PIP5K1B PITX2 PITX3 PIWIL2 PKP1 PLA2G1B PLA2G2A PLA2G4D PLA2G6 PLAA PLAT PLCB2 PLCB4 PLCE1 PLCG1 PLCG2 PLD1 PLD2 PLEK PLP1 PLXNB1 PMCH PMP22 PNMT PNPLA3 PNPLA8 PNPO POLE POMC PON1 POU3F2 PPA2 PPARD PPARG PPARGC1A PPARGC1B PPP2CA PPP2R2A PPP3CA PPP3CB PPP3R1 PPP3R2 PPT1 PRDM2 PRKAA1 PRKAA2 PRKAB1 PRKAB2 PRKACG PRKAG1 PRKAG2 PRKAG3 PRKAR2A PRKAR2B PRKCE PRKCH PRKCQ PRKD1 PRKG1 PRKN PRL PRLR PRNP PRSS16 PSAP PSEN1 PSEN2 PSMD4 PTCH1 PTCHD1 PTEN PTGDR PTGDS PTGER3 PTGER4 PTGS1 PTH PTK2 PTK2B PTPN21 PTPN5 PTPRA PTPRD PTPRF PTPRO PTPRU PTPRZ1 PTTG1 PVR QKI R3HDML RACK1 RAD1 RANBP1 RANGAP1 RAPGEF6 RARA RARB RARG RASD2 RASGRF2 RBFOX1 RCAN1 RDH8 RELA RENBP RET RETREG2 RFFL RGS10 RGS5 RGS8 RHD RHOA RIF1 RIPK4 RIT2 RLN1 RNF144A RNF213 ROBO1 ROBO2 ROCK1 RORA RORB RPA1 RPH3A RREB1 RSRC1 RUNX1 RUNX3 RXFP3 RXFP4 RXRG RYR2 RYR3 S100A2 SAT1 SCAP SCARA3 SCARB1 SCGB1A1 SCN1A SCN2A SCN8A SCP2 SCT SDC1 SDC2 SDC3 SDCBP SDCBP2 SDCCAG8 SDHB SEL1L3 SELE SELENBP1 SEMA3A SEMA3D SEMA5A SEMA6A SEMA6B SEMA6C SERPINA1 SERPINE1 SETD1A SETD2 SEZ6L SFN SGCE SGIP1 SH3PXD2A SHANK1 SHANK2 SHH SIGMAR1 SIM1 SIRPB1 SIRT1 SIRT5 SKOR1 SLAMF1 SLC12A5 SLC17A1 SLC17A6 SLC17A7 SLC18A1 SLC18A2 SLC18A3 SLC19A1 SLC1A2 SLC22A3 SLC22A4 SLC23A3 SLC24A5 SLC25A14 SLC25A27 SLC26A6 SLC26A9 SLC28A1 SLC28A2 SLC29A1 SLC29A2 SLC29A3 SLC29A4 SLC2A4 SLC30A3 SLC30A8 SLC35B4 SLC39A8 SLC39A9 SLC4A4 SLC6A11 SLC6A12 SLC6A13 SLC6A3 SLC6A4 SLC6A5 SLC6A9 SLC7A10 SLCO3A1 SMARCA2 SMARCC1 SMG6 SMPD1 SNAP25 SNCA SOD1 SORT1 SP100 SP8 SPARCL1 SPRED1 SPRED2 SPTB SRA1 SRC SRD5A1 SREBF1 SREBF2 SSTR5 ST18 ST3GAL1 ST7 ST8SIA4 STAC STAP2 STK17A STON2 STX1A STX7 STXBP1 SUCLG2 SULF1 SYN1 SYN3 SYNE1 SYNJ1 SYP SYT11 SYT4 TAC1 TACC2 TACR3 TAL1 TAOK2 TAP1 TBC1D1 TBP TBX5 TBXT TCP1 TDP2 TEAD1 TEAD4 TEC TEF TENM4 TENT5A TF TFPI2 TGFB1 TGFBR1 TGFBR2 TGIF1 TGM2 TH THBS1 THRB TIMP3 TIMP4 TIPIN TJP1 TLR2 TLR4 TLR5 TLR9 TMEM18 TMEM245 TNF TNFAIP3 TNFRSF10A TNFRSF1A TNFRSF1B TNFSF4 TOX3 TP53RK TPH1 TPH2 TRAF1 TRAF6 TRH TRIB1 TRIB3 TRIM40 TRIM69 TRIM9 TRMT2A TRPC3 TRPM2 TRPS1 TSC1 TSPAN18 TSPAN7 TSPAN8 TSPO TTR TUBA1A TUBA8 TUBB TUBGCP5 TXNDC5 UBC UBE2A UBE3A UCP2 UCP3 UGDH UGT1A1 UNC5C UQCRC2 USP4 UTRN VAMP2 VAV3 VCAM1 VCAN VDAC1 VDAC2 VEGFA VGF VIP VLDLR VPS45 VSNL1 VWF WDR1 WDR11 WIF1 WNT1 WNT2 WNT7A XKR4 XPNPEP1 XRCC1 XRCC4 YWHAB YWHAE YWHAG YWHAQ YWHAZ ZC3H13 ZEB1 ZFHX3 ZFPM2 ZFR2 ZKSCAN4 ZNF184 ZNF202 ZNF395

Column: 12864_2017_3667_MOESM7_ESM.xlsx-Tuberous_Sclerosis-node1
Caption: for each member of the ASD sibling group (edge summary included in Additional file **7**)  STRING edge summary for each member of the ASD sibling group. (XLSX 8411 kb)
Genes (172): ABCB1 ABCC1 ABL1 AKT1 AMACR AMER1 ARNT ASCL1 ATF4 BAD BEX3 BMP4 C2 C3 CCL2 CD34 CD44 CD68 CD99 CDC42 CERT1 CHAF1A CIITA CLN3 COL5A1 CRTC1 CRTC2 CTNNB1 CXCL8 CYLD CYP3A4 DAPK1 DBH DCX DDIT3 EGF EGFR EIF4EBP1 EPHB2 EREG ERRFI1 ETV5 FABP4 FLCN FLNA FXN GAA GC GCNT2 GFAP HDAC6 HGF HTR2C ICAM1 IFNA1 IFNG IGF1 IL10 IL13 IL17A IL17RA IL6 IL6R INS IRS1 ITK LAT LDHA LINGO1 LMOD1 LPL MAP1B MAP1LC3A MAP2 MAP2K1 MAPK3 MAPK8 MAPT MB MC3R MC4R MCL1 MDM4 MLYCD MME MMP1 MMP13 MMP15 MMP17 MMP2 MMP9 MMRN1 MSH2 MSX1 MTHFR MTNR1A MTNR1B MVK MX2 MYCBP2 NDN NF1 NFATC2 NFKB1 NFKB2 NFYA NOTCH1 NRIP1 NT5E NTS OGG1 OPRM1 OXA1L PCNA PCSK1 PDK1 PGD PGR PIK3CA PKD1 PLEK POLE PRKAA2 PRKD1 PRRT2 PSMB6 PTEN PTPRC RAC1 RALGAPB RALGDS RASA1 RGN RHEB ROCK2 RPS6 RPS6KB1 SDHB SLC12A2 SLC1A2 SLC2A1 SLC2A4 SOAT1 SORT1 SQSTM1 STAT1 STAT3 STK11 TBC1D7 TBP TBXT TFE3 TIMP1 TLR4 TNFRSF19 TOR1A TP53 TPT1 TRAF7 TRPV1 TSC1 TSC2 TYMS VAV2 VCAM1 VEGFA VIP WT1 XRCC1 YWHAQ YY1 YY1AP1

Column: 12864_2017_3667_MOESM7_ESM.xlsx-Tuberous_Sclerosis-node2
Caption: for each member of the ASD sibling group (edge summary included in Additional file **7**)  STRING edge summary for each member of the ASD sibling group. (XLSX 8411 kb)
Genes (161): ABCB1 ABL1 AKT1 AMER1 APC ARNT ASCL1 ASIC2 ATF4 ATP1B2 BAD BMP4 C3 CCL2 CD34 CD4 CD68 CD99 CDC42 CHAF1A CIITA COL5A1 CRTC2 CTNNB1 CXCL8 CYLD CYP27A1 CYP3A4 DAPK1 DCX DYM EGF EGFR EIF4EBP1 EREG FABP4 FBXO45 FLCN FLNA GFAP HDAC6 HGF HTR2C ICAM1 IFNA1 IFNG IGF1 IL13 IL17A IL17RA IL6 IL6R INS IRS1 KIF1A LAT LINGO1 LPL MAP1B MAP1LC3A MAP2K1 MAPK3 MAPK8 MAPT MB MC3R MC4R MCL1 MDM4 MEFV MIF MLH1 MLYCD MME MMP1 MMP13 MMP15 MMP17 MMP2 MMP9 MMRN1 MSH2 MSX2 MTNR1A MTNR1B MTR MVK MX2 MYH10 NDN NF1 NFATC2 NFKB1 NFKB2 NFYA NMI NOTCH1 NPY NRIP1 NT5E NTS OGG1 ORC5 OXA1L PCNA PCSK1 PDK1 PGD PGR PGRMC1 PIK3CA PKD1 PLEK POLE PPP1R15A PRKAA2 PRKD1 PRRT2 PSMB6 PSMC4 PTEN PTPRC RAC1 RALGAPA2 RASA1 RHEB ROCK2 RPS6 RPS6KB1 SDHB SLC12A2 SLC1A1 SLC1A2 SLC2A1 SLC2A4 SLC5A5 SORT1 STAT1 STAT3 STK11 TBC1D7 TBP TBXT TFE3 TIMP1 TLR4 TOR1A TP53 TRAF7 TSC1 TSC2 TYMS VAV2 VCAM1 VEGFA VHL VIP WT1 XRCC1 YWHAQ YY1

Column: 12864_2017_3667_MOESM8_ESM.xlsx-Sheet1-MDAG
Caption: and the sibling comorbid conditions where they are found, are detailed in Additional file **8**  The multi disorder autism gene set (MDAG) and the sibling comorbid conditions where these genes are found. (XLSX 25 kb)
Genes (686): AANAT ABAT ABCA13 ABCA7 ABCB1 ACY1 ADA ADCY1 ADCY5 ADH1A ADH1B ADH1C ADH4 ADH5 ADH6 ADH7 ADK ADORA2A ADORA3 ADRA1B ADRA2A ADRB2 AFF2 AGAP1 AGRP AGTR2 AHI1 ALDH1A3 ALDH3A1 ALDH5A1 ALDOA ALOX5AP AMT ANK2 ANK3 ANKRD11 AP1S2 APAF1 APBA2 APC APOE APP AR ARC ARHGAP11B ARHGEF7 ARID1B ARX ASIC2 ASMT ASTN1 ASTN2 ATP10A ATP2B2 ATP6V0C ATRX ATXN1 ATXN7 AUTS2 AVP AVPR1A AVPR1B BAIAP2 BCL11A BCL2 BDNF BHMT BIN1 BRAF BRCA2 BRD2 C4B CACNA1B CACNA1C CACNA1G CACNA1H CACNA1I CACNB2 CADM1 CADPS2 CALCRL CALM1 CAMK2B CAMK4 CAMSAP2 CAMTA1 CAPRIN1 CARTPT CASK CASP3 CASP9 CBS CC2D1A CCDC148 CCK CCL2 CD38 CD40LG CD44 CDH10 CDH9 CDK14 CDK5 CDKL4 CDKL5 CEP290 CGA CHD2 CHD8 CHMP2B CHRM3 CHRM5 CHRNA4 CHRNA7 CHRNB3 CLOCK CNR1 CNR2 CNTN3 CNTN4 CNTN5 CNTN6 CNTNAP2 CNTNAP5 COBL COL11A1 COMT COP1 CPA2 CPLX2 CREBBP CRK CRKL CRP CSMD1 CSNK1D CSNK1E CTCF CTNNA3 CTNNB1 CTSG CUX2 CXCL8 CYFIP1 CYP11A1 CYP11B1 CYP17A1 CYP19A1 CYP1A1 CYP1B1 CYP2D6 CYP3A4 CYP7A1 DAB1 DAO DAOA DAPK1 DBH DCLK2 DCTN5 DCX DDC DEAF1 DEPDC5 DGCR2 DGCR6 DHCR7 DISC1 DLG2 DLG3 DLG4 DLGAP2 DLGAP3 DLX1 DLX2 DMD DMPK DNAAF4 DNM1 DOC2A DOCK3 DOCK4 DPP10 DPP6 DRD1 DRD2 DRD3 DRD4 DRD5 DRG1 DRP2 DSCAM DST DTNBP1 DYRK1A EEF1A2 EGF EGR2 EHMT1 EIF4E ENO2 EPHA6 EPHB2 EPS8 ERBB4 ERG ESR1 ESR2 FABP3 FABP5 FABP7 FAM120C FAM43A FAN1 FASTK FAT1 FEZF1 FGA FIGNL1 FMN1 FMNL2 FMR1 FOLH1 FOLR2 FOSB FOXG1 FOXO1 FOXP1 FOXP2 FRK FSHB FYN GABBR2 GABRA1 GABRA2 GABRA3 GABRA4 GABRA5 GABRA6 GABRB1 GABRB3 GABRD GABRG1 GABRG3 GABRQ GAD1 GAD2 GAP43 GAS2 GATA2 GCH1 GCHFR GCNT2 GFAP GHRL GHSR GLO1 GLRA2 GMPR GNAS GNB1L GPC6 GPHN GPR37 GPX1 GRIA3 GRID1 GRID2 GRIK2 GRIK3 GRIN1 GRIN2A GRIN2B GRIP1 GRM1 GRM4 GRM5 GRM7 GRM8 GRPR GSK3B GSTM1 GSTP1 GTF2I HCN1 HCRT HCRTR1 HCRTR2 HDAC4 HDAC6 HEPACAM HES1 HES6 HFE HGF HLA-A HLA-B HLA-DRB1 HOMER1 HOXA1 HR HRAS HS3ST5 HSD11B1 HSD17B3 HTR1A HTR1B HTR1D HTR1E HTR2A HTR2B HTR2C HTR3A HTR3B HTR3C HTR4 HTR5A HTR6 HTR7 HUWE1 IGF1 IGF2 IL10 IL1R2 IL1RAPL1 IL1RAPL2 IL1RN IL2 IL4 IL5 IL6 IMMP2L INPP1 INS INSIG1 IQSEC2 ITGA4 ITGB3 ITPR1 JAKMIP1 JARID2 KATNAL2 KCND2 KCNJ10 KCNJ3 KCNK9 KCNMA1 KCNN3 KCNQ2 KCNQ3 KCNQ5 KCNT1 KDM5C KIF5C KIR2DS4 KIR2DS5 KIR3DS1 KIT KMO KRT8 L1CAM LAMB1 LAMB4 LASP1 LEP LEPR LHB LHCGR LIN7B LMX1B LRP8 LRRC7 LSG1 MACROD2 MAGEL2 MAOA MAOB MAP2 MAP2K1 MAP2K2 MAPK1 MAPK3 MAPK8IP2 MAPT MARK1 MBD1 MBD3 MBD5 MBD6 MBP MC3R MC4R MCHR1 MCPH1 MDGA2 MECP2 MED12 MEF2C MET MOG MSR1 MTF1 MTHFR MTNR1A MTNR1B MTR MTRR MUC1 MYLIP MYO16 MYO9B MYT1L NBEA NCKAP5 NDEL1 NDN NDUFB6 NEDD4 NELL1 NEUROG1 NF1 NFIA NFIL3 NGF NGFR NHLRC1 NIPA1 NIPA2 NIPBL NKX2-5 NLGN1 NLGN2 NLGN3 NLGN4X NLGN4Y NLRP3 NOS1 NOS1AP NPAS2 NPTX2 NPY NPY1R NPY2R NPY5R NR2E1 NR3C2 NR4A2 NRAS NRCAM NRG1 NRXN1 NRXN2 NRXN3 NSD1 NSF NTF3 NTF4 NTNG1 NTRK1 NTRK2 NTRK3 NXPH1 OCA2 OMG OPHN1 OPRD1 OPRK1 OPRL1 OPRM1 OSBPL6 OTX1 OXT OXTR P2RX4 PAFAH1B1 PAH PARD3B PATJ PAX5 PCBD1 PCDH19 PCDHA1 PCDHA3 PDE1C PDE4A PDE4B PDZK1 PER1 PER2 PEX7 PHF2 PHF8 PIK3CA PIK3CG PITX3 PLCB1 PLCD1 PLD5 PLXNA4 PNOC POMC POMGNT1 PON1 POR POU6F2 PPIG PPP1R1B PRKCB PRKD1 PRKN PRL PRLR PRODH PSMB5 PTCHD1 PTEN PTGER3 PTGIR PTGS2 PTK2 PTPN11 PTPN5 PTPRC PTPRN2 PTPRZ1 PTS PYY QDPR RAC1 RAF1 RAI1 RAPGEF4 RARA RARB RARG RASGRP1 RBFOX1 RELN RETN RFC1 RGS7 RIMS1 RNPS1 ROBO1 ROBO2 RORA RPL10 RPS6KA2 RPS6KA3 RXRA RXRB RXRG RYR3 SCG5 SCN1A SCN2A SCN7A SCN8A SCP2 SDC2 SDK1 SEMA5A SERPINE1 SETBP1 SETD2 SETDB1 SETDB2 SEZ6L2 SH3KBP1 SHANK1 SHANK2 SHANK3 SHBG SHH SHMT1 SLC12A6 SLC19A1 SLC1A1 SLC1A3 SLC25A12 SLC25A14 SLC25A27 SLC29A4 SLC30A4 SLC4A10 SLC6A1 SLC6A14 SLC6A2 SLC6A3 SLC6A4 SLC6A8 SLC9A6 SLC9A9 SLIT3 SLITRK5 SMG6 SNAP25 SND1 SNRPN SNTG2 SOD1 SORCS1 SORCS3 SOX5 SPON1 SPR SRC SRD5A1 SRD5A2 SRY ST6GALNAC4 ST7 ST8SIA2 STK38 STS STX1A STXBP1 SUCLG2 SYN1 SYN2 SYN3 SYNE1 SYNGAP1 TAC1 TAOK2 TBC1D7 TBL1XR1 TBR1 TBX1 TBXT TCF4 TCF7L2 TCN2 TDO2 TEAD1 TGFB1 TH THBS1 TMEM100 TMEM185A TNF TPH1 TPH2 TRAPPC9 TRIM32 TRIO TRIP12 TRPM1 TRPV1 TSC1 TSC2 TSPAN12 TSPAN7 TSPO TTN TUB TUBGCP5 UBE2A UBE2H UBE3A UBE3C UBL5 UBR5 UPF3B UPP2 USP9X VEGFA VGF VIP VIPR1 VLDLR VPS13B VWA8 WFS1 WNK3 WNT1 WNT2 XIRP2 XPO1 YWHAB YWHAE YWHAZ ZBBX ZBTB20 ZMYND11 ZNF804A

Column: 12864_2017_3667_MOESM4_ESM.xlsx-Sheet1-Agoraphobia
Caption: We retrieved from the literature [17–2**4**]  Total number of genes of each comorbid condition utilized for this study. Highlighted in blue are ASD sibling disorders. (XLSX 135 kb)
Genes (46): ACE ADORA2A ASIC1 BDNF CAMKK2 CCL2 COMT CREM CSF2 CTNND2 CXCL8 DBI DRD2 DRD4 FMN1 GABRB1 GAD1 GAD2 GLO1 GPX1 GRPR HTR1A HTR1B HTR2A IL6 MAOA MAP2K5 NPSR1 NPY NPY1R NPY2R NPY5R OCA2 OGG1 P2RX4 P2RX7 RGS2 RGS7 SLC5A4 SLC6A2 SLC6A3 SLC6A4 TBXT TMEM132D TPH1 TPH2

Column: 12864_2017_3667_MOESM4_ESM.xlsx-Sheet1-Anxiety_Disorder
Caption: We retrieved from the literature [17–2**4**]  Total number of genes of each comorbid condition utilized for this study. Highlighted in blue are ASD sibling disorders. (XLSX 135 kb)
Genes (568): AANAT ABCB1 ABI3BP ACE ACHE ACTN2 ADA ADCY8 ADCYAP1 ADCYAP1R1 ADH1B ADM ADORA2A ADORA2B ADORA3 ADRA1A ADRA1B ADRA1D ADRA2A ADRA2B ADRA2C ADRB1 ADRB2 AFG3L2 AGT AGTR1 AKAP9 AKR1C1 AKR1C2 AKR1C3 ALDH2 ALDH5A1 ANK3 ANKRD20A1 ANO2 APEX1 APOE APP AR ARHGAP35 ASIC1 ASTN1 ASTN2 ATP10A AUTS2 AVP AVPR1A AVPR1B AVPR2 BAIAP3 BCL2 BDKRB1 BDKRB2 BDNF BMAL2 BRCA1 BRCA2 BST1 BTBD9 C1QL1 CACNA1C CALCA CALCB CALCOCO1 CAMK1 CAMKK2 CARTPT CAT CCK CCKAR CCKBR CCL2 CCR2 CD160 CDC42 CDH2 CDH9 CFAP410 CHAT CHRM1 CHRM2 CHRM3 CHRM5 CHRNA1 CHRNA2 CHRNA3 CHRNA4 CHRNA5 CHRNA6 CHRNA7 CHRNB1 CHRNB2 CHRNB3 CHRNB4 CHRND CHRNE CHRNG CLINT1 CLU CNR1 CNTF CNTFR CNTN1 CNTN2 CNTN3 CNTN5 CNTN6 CNTNAP1 CNTNAP2 COMT CORT CREB1 CREM CRH CRHBP CRHR1 CRHR2 CRIPT CRP CRY1 CRY2 CTNND2 CYP2C19 CYP2D6 DAOA DBH DBI DDC DGCR6 DGKH DISC1 DLG1 DLG2 DLG3 DLG4 DLGAP1 DLGAP2 DLGAP3 DLGAP4 DNAAF4 DNMT1 DOCK9 DPP6 DRD1 DRD2 DRD3 DRD4 DRD5 DSCAM DTNBP1 EFHC2 EGF EGFR EPHB2 EREG ESR1 ESR2 FAAH FGF2 FKBP5 FMR1 FZD9 GABBR1 GABBR2 GABRA1 GABRA2 GABRA3 GABRA5 GABRA6 GABRB1 GABRB2 GABRB3 GABRD GABRE GABRG1 GABRG2 GABRG3 GABRP GABRQ GABRR1 GABRR2 GABRR3 GAD1 GAD2 GAL GALM GALR1 GALR2 GALR3 GCG GCH1 GCNT2 GDF2 GDNF GHRH GHRHR GHRL GHSR GLO1 GLRA1 GLRA2 GLRA3 GLRB GLS2 GMFB GNB3 GNL3 GNRH1 GNRH2 GNRHR GPC6 GPER1 GPHA2 GRIA1 GRIA2 GRIA3 GRIA4 GRIK1 GRIK2 GRIK3 GRIK4 GRIK5 GRIN2A GRIN2B GRIN3A GRIN3B GRIP1 GRK3 GRM1 GRM2 GRM3 GRM4 GRM5 GRM6 GRM7 GRM8 GRP GRPR GSTM1 GSTT1 GTF2I GTF2IRD1 GYPB HCN4 HCRTR1 HCRTR2 HDAC2 HDAC5 HDAC9 HGF HOMER1 HOMER2 HOXA1 HPSE HR HTR1A HTR1B HTR1D HTR1E HTR1F HTR2A HTR2B HTR2C HTR3A HTR3B HTR3C HTR3D HTR3E HTR4 HTR5A HTR6 HTR7 HTT IDO1 IDO2 IFNLR1 IGF2 IKBKE IL10 IL19 IL1A IL1B IL1RN IL2 IL4 IL6 IMMP2L IMPA2 INHBA INPP1 KCNK2 KLF6 KNG1 KPNA3 KRT8 L1CAM LAT2 LDHA LDHB LEP LEPR LHCGR LIF LMX1A LSAMP LYN MAGI2 MANEA MAOA MAOB MAP2K5 MAPK3 MAT1A MAT2A MED12 MEIS1 MEIS2 MFAP3 MLH1 MOG MSH2 MT2A MTHFR MTOR MTR MYO3A MZB1 NANOGP8 NBEA NCAM1 NCAM2 NCS1 NDOR1 NDUFAB1 NDUFB6 NEUROD1 NEUROD2 NEUROD4 NEUROG1 NFKBIL1 NGF NGFR NIPA1 NKAIN2 NKX2-1 NLGN1 NLGN2 NOS1 NOS1AP NOS2 NOS3 NPPA NPPB NPPC NPR1 NPR2 NPR3 NPS NPSR1 NPY NPY1R NPY2R NPY5R NR3C1 NR3C2 NRCAM NRG1 NRG2 NRG3 NRP1 NRXN1 NRXN2 NRXN3 NSF NSUN4 NTF3 NTF4 NTRK1 NTRK2 NTRK3 NTS NTSR1 NTSR2 OCA2 OLIG1 OLIG2 OPRD1 OPRK1 OPRM1 OSM OXER1 OXT OXTR P2RX4 P2RX7 PAG1 PAH PALB2 PAPLN PAWR PBX1 PDE11A PDE1A PDE4B PDE4D PDE9A PDXK PDYN PENK PER2 PER3 PGR PICK1 PIK3CG PKP1 PLCB4 PLCD1 PLCD4 PLCG1 PLCG2 PLD1 PLD2 PLEKHG1 PLP1 PLXNA2 PMCH PNMT POMC PPP1R1B PPP3CC PREB PRKCA PRL PRLR PRODH PRRT2 PSMB6 PSMD9 PTN PTPRD PYY RANGAP1 RAPGEF3 RAPGEF4 RELN RFC1 RFC4 RGS1 RGS2 RGS7 RORA RTN4R S100A10 S100A12 S100B SAFB SAT1 SCN8A SCT SDC2 SDK1 SDK2 SEPHS1 SERPINA1 SERPINA6 SGCE SGIP1 SHBG SHMT1 SHMT2 SHOX SKOR1 SLC16A2 SLC17A6 SLC17A7 SLC18A1 SLC18A2 SLC1A1 SLC1A2 SLC1A3 SLC1A4 SLC1A6 SLC1A7 SLC2A9 SLC5A4 SLC6A1 SLC6A11 SLC6A12 SLC6A13 SLC6A2 SLC6A3 SLC6A4 SLC6A5 SLC6A9 SLC7A4 SLITRK1 SLITRK5 SLTM SMOX SMS SNAP23 SNAP25 SNAP29 SNAP91 SNCA SOD2 SRD5A1 SRD5A2 SST SSTR1 SSTR2 SSTR3 SSTR4 SSTR5 ST6GALNAC3 ST6GALNAC4 STMN1 STX1A STX2 SYN1 SYNJ1 SYNJ2 TAC1 TAC3 TACR1 TACR2 TBXT TEAD1 TFIP11 TH THAP1 TLL1 TLR4 TLR9 TMEM132D TMEM132E TMEM98 TMPRSS9 TNF TNFRSF1B TOMM40 TOR1A TPH1 TPH2 TPSG1 TRH TRHR TRIM32 TRIT1 TRPM7 TRPV1 TSC2 TSNAX TSPO TTC1 TTR UBE3A UCN UCP2 UGDH VEGFA VIP VIPR1 VIPR2 WFS1 WWC1 YY1 ZNF804A
